Gene lists read by software from the paper's tables and supplementary files (Rummagene). Names were converted to human gene symbols, whatever the organism studied; row order is not kept.

Genes (15): TTC39C, HDAC9, PCCA, DLGAP4, KIF18B, HAUS4, IFT80, TNRC6B, GPHN, RNF121, ARHGAP10, AXL, IGF2R, UBASH3B, LPAR1
Column: fncel-18-1470641.nxml-Table_1-Host_gene

Paper: PMC11608961
